Paper: PMC9448537
Gene lists read by software from the paper's tables and supplementary files (Rummagene). Names were converted to human gene symbols, whatever the organism studied; row order is not kept.

Column: JO2022-4714931.nxml--Gene
Caption: We discovered that 185 co-expressed PAICS genes were frequent in both databases (Figure 7(a), **Table 3**  The co-expressed genes of PAICS commonly appeared in UALCAN database and GEPIA databasePPATSRP72POLR2BLYARNCAPGWDR43CCNA2CENPENAA15ABCE1CHEK1PRR11CCNB1SKA1CDCA5BUB1CDC25APSMD12MCM10KIF4ACKAP2LTPX2DEPDC1MELKFARSBKIAA1524R3HDM1BUB1BCENPOPA2G4FEN1FANCIPLK1SGOL1WHSC1TTKKIF14TSR1KPNA2ERCC6LFOXM1NCAPHCCT8MCM4KIF18ADKC1DBF4KIF23PRPF40ASMC2DTLINCENPKIF11SHCBP1ARHGAP11ASSRP1POLR1BRAD51FIP1L1MAD2L1GSG2URB2CSE1LNOL10HNRNPRMCM6HNRNPDANAPC1RNASEH1NUP153CCRN4LDLGAP5NUSAP1MTIF2UHRF1PRC1RRM2UBE2KNOP14BUB3CLSPNASPMGMPSCCDC86CCT7LMNB2PLK4MASTLDDX18CDC6DIAPH3NEK2EXO1WDR75RACGAP1SPC25SLBPMKI67KPNB1CCT4KIF20ACEP135AURKATIPINFAM136AH2AFZSETEIF2S1SDAD1RAD51AP1CPSF3GRPEL1SUV39H2GARTLIN54NOLC1NCLSKA3CDCA3LMNB1KIF2CBIRC5NCAPD2CKAP2NLNGRSF1ANLNSTIP1HMMRCKAP5UCHL5POLR2DSSBIMMTPATL1CENPHPNO1PNPT1USP14OLA1RRM1SGOL2FAM83DCENPIHJURPCPSF6CENPNSASS6WDR12HAUS6HEATR1IARSMTBPCEP55POP1PGAM5BRCA1EIF2S2HSPD1PPM1GTOPBP1MSH6ESPL1C18orf54UBA6DENREXOSC2KIF20BZWILCHMRTO4ELAVL1CUL2MRPL3PWP1DARSTRA2BUNGCDC25CTMPONUP37RFWD3RRP1BEIF4EGTSE1MTHFD1L
Genes (9): FCGR3B PAICS EZH2 IL6 COL1A1 CCNB1 MMP9 CDK1 SOX2

Column: JO2022-4714931.nxml--Common_co-expressed_genes_of_PAICS
Genes (185): WDR12 INCENP NUCLEOLIN ASPM MRPL3 NUSAP1 PPAT MCM6 NLN NUP37 DLGAP5 TMPO CCNB1 MRTO4 IARS1 SASS6 KIF11 PA2G4 UHRF1 KPNA2 DDX18 DENR AURKA PRPF40A HASPIN SKA3 HNRNPD CDC25C ERCC6L PRC1 SDAD1 BUB1B NCAPG CPSF6 CKAP5 NOLC1 LMNB2 UBE2K CDCA3 PPM1G PATL1 CPSF3 NSD2 RAD51AP1 HMMR RRP1B NOL10 CCT8 KIF18A TSR1 ANAPC1 NOP14 STIP1 CEP135 CENPE PNPT1 SKA1 KIF14 MCM4 NCAPD2 ABCE1 CKAP2 URB2 EXO1 FARSB LMNB1 PLK1 ESPL1 WDR75 PSMD12 BUB1 HNRNPR CDCA5 KIF20B EIF4E KIF23 GRPEL1 FEN1 DEPDC1 TIMCC PWP1 SSRP1 KIF2C DTL NOCT MTHFD1L EIF2S2 CCNA2 CCT4 SGO2 FIP1L1 HEATR1 SMC2 HJURP TTK SACK1D OLA1 CHEK1 DIAPH3 MELK CCDC86 RNASEH1 DARS1 CCT7 GMPS HAUS6 GRSF1 DKC1 TIPIN NCAPH GTSE1 CENPN UBA6 C18orf54 ZWILCH SPC25 LYAR BUB3 POLR2D SRP72 BRCA1 UNG FOXM1 PNO1 FANCI CENPO TPX2 NAA15 CDC25A UCHL5 SET POLR1B SHCBP1 PGAM5 MTBP GART RAD51 KIF4A SSB RACGAP1 POP1 CSE1L CENPH H2AZ1 MASTL CEP55 R3HDM1 CKAP2L HSPD1 EXOSC2 MAD2L1 BIRC5 ANLN MSH6 RRM1 DBF4 SGO1 NUP153 WDR43 RRM2 SLBP POLR2B LIN54 RFWD3 SUV39H2 MKI67 KIF20A CIP2A ELAVL1 MTIF2 ARHGAP11A IMMT PLK4 CENPI NEK2 TRA2B CDC6 USP14 KPNB1 CLSPN TOPBP1 CUL2 PRR11 MCM10 EIF2S1
